Paper: PMC7553310
Gene lists read by software from the paper's tables and supplementary files (Rummagene). Names were converted to human gene symbols, whatever the organism studied; row order is not kept.

Column: ppat.1008461.s006.docx-0-Species
Caption: post IFNα stimulation. The initial concentrations of the main pathway components were experimentally determined (**S1 Table**)  Initial concentrations of model species.Measured concentrations (JAK1, TYK2, STAT1, STAT2, IRF9) were transformed from molecules per cell to nM by using STAT1 concentration as reference. Concentrations for receptors were assumed to be non-limiting and therefore set to a high amount [4].(DOCX)  Click here for additional data file
Genes (7): IFNA1, IRF9, IFNAR1, STAT1, IFNAR2, STAT2, CP

Column: ppat.1008461.s007.docx-0-Gene
Caption: using the automated Assay Design Center based on species and accession number (www.lifescience.roche.com) (see **S2 Table**)  qRT-PCR primers and corresponding UPL probes.(DOCX)  Click here for additional data file
Genes (16): EIF2AK2, IFITM3, USP18, HPRT1, IRF2, MX1, IRF9, IFI6, IRF4, ISG15, IRF8, SOCS1, IRF1, IFIT1, SOCS3, TRIM21
